Paper: PMC9944403
Gene lists read by software from the paper's tables and supplementary files (Rummagene). Names were converted to human gene symbols, whatever the organism studied; row order is not kept.

Column: 40609_2023_Article_268.nxml--Symbols
Caption: \documentclass[12pt]{minimal} \usepackage{amsmath} \usepackage{wasysym} \usepackage{amsfonts} \usepackage{amssymb} \usepackage{amsbsy} \usepackage{mathrsfs} \usepackage{upgreek} \setlength{\oddsidemargin}{-69pt} \begin{document}$$R + C$$\end{document}R+C value of 11.**3**  Ranking of factorsF1F2F3F4F5F6F7F8F9F10F11
Genes (10): F12 F2 F3 F9 F11 F8 F5 F7 ATP5PF F10

Column: 40609_2023_Article_268.nxml--Factors
Genes (9): F11 F9 F8 F10 F3 F7 F5 F2 ATP5PF
